Gene lists read by software from the paper's tables and supplementary files (Rummagene). Names were converted to human gene symbols, whatever the organism studied; row order is not kept.

Genes (6): MMP14, USP22, VIM, VEGFA, ZEB1, MSRB3
Column: 41419_2023_5699_MOESM5_ESM.docx-1-Name

Paper: PMC10008583
